Paper: PMC5004045
Gene lists read by software from the paper's tables and supplementary files (Rummagene). Names were converted to human gene symbols, whatever the organism studied; row order is not kept.

Column: SCI2016-9378081.nxml--Gene_symbol
Caption: during adipocytic differentiation of CL1. We identified 62 genes that were common (Figure 5(a), **Table 4**  Microarray data analysis showing genes found to be upregulated during adipogenic differentiation and downregulated after ALP KOAPOBEC3GIFI44LPAQR5PNMA2DUSP23CLDN23ANKDD1AIL8LRRC23IL6LIFRPTGFRFAM134BCYFIP2METTL7AAPOBEC3FCA5BITGA10FMO3IMPA2CDO1CCDC68CXCL1IDO1KCNIP3FADS1LSRITGA7HLA-DMAAPOBEC3BBMP4DMBT1RDH5EPAS1CDKN3GPC6CDK4FKBP5PDE1BJAM2TFPINT5MNFIATSPAN31ZNF25SULF2MESP1BCL2L1PLTPTIMP4CYP27A1TTC39BIL1R2FMODLDLRAD3PISDTMEM100CHST2SCDSPAG4MMDASS1GK5PDE7BMT1XACACBLEPRHIF1AHEXDCSARM1BBS1SERPING1FAM162ATCTN1
Genes (71): CD274, BLK, CCL19, CXCL16, CPLX2, BATF2, AZU1, ADARB1, CSF2, BAIAP2, CCL5, ANXA1, ARHGEF5, BCAR1, BIRC3, AHSP, CAMK4, CTSB, CD14, APOBEC3C, CHRNA4, ADCY8, CXCL1, C3AR1, BRK1, CDC42, CADM1, ACTG1, AP1B1, CD300LB, BAD, CXCL2, C7, ADSS1, APOBEC3G, C6, CD3E, ABCB9, CCL20, CCL26, ARPC4, CCL3, CTSC, C4BPA, CXCL6, CXCL3, APOBEC3D, CCND3, CCL28, CXCL12, CCL8, CTLA4, ADCY4, ANGPT1, CASP1, CAMP, ANXA3, BCL2L1, CXCR2, CXCR3, CD55, AXL, CD177, APOBEC3F, CARD9, CFL1, CCL7, ACTR1B, BNIP3, BATF3, CARD11

Column: SCI2016-9378081.nxml--62_common_elements_in_AD_up_and_ALP_down
Genes (74): ITGA10, BCL2L1, TCTN1, HLA-DMA, BBS1, LRRC23, GK5, ASS1, LIFR, LEPR, PTGFR, APOBEC3F, IL6, FKBP5, TSPAN31, APOBEC3G, TIMP4, CXCL8, PNMA2, RETREG1, GPC6, PAQR5, IL1R2, PDE7B, PLTP, HEXD, FAM162A, ZNF25, ANKDD1A, TTC39B, CYFIP2, DMBT1, CYP27A1, HIF1A, IFI44L, ACACB, MT1X, TFPI, CDKN3, TMEM100, MESP1, CDK4, PISD, NT5M, SCD, LSR, CXCL1, CDO1, BMP4, NFIA, IMPA2, CCDC68, PDE1B, IDO1, APOBEC3B, DUSP23, ITGA7, TMT1A, LDLRAD3, FMO3, SULF2, KCNIP3, CHST2, FMOD, JAM2, FADS1, SARM1, CLDN23, EPAS1, MMD, CA5B, SPAG4, SERPING1, RDH5
